Paper: PMC10247849
Source: Rummagene, which extracts columns of genes from supplementary tables. Genes are given as human symbols even where the study used another organism, and not in the table's order.

Column: 428_2023_3538_MOESM2_ESM.xlsx-S1_RNA-NGS_panel-Archer_FusionPlex_Lung_panel
Caption: San Diego, USA was used to assess NTRK1, NTRK2, and NTRK3 rearrangements (Supplementary Table **S1**)  Supplementary file 2 (XLSX 263 KB)
Genes (14): ALK, BRAF, EGFR, FGFR1, FGFR2, FGFR3, KRAS, MET, NRG1, NTRK1, NTRK2, NTRK3, RET, ROS1

Column: 428_2023_3538_MOESM2_ESM.xlsx-S2_FFPE-TLC_panels-Roche_capture_panel
Caption: San Diego, USA was used to assess NTRK1, NTRK2, and NTRK3 rearrangements (Supplementary Table **S1**)  Supplementary file 2 (XLSX 263 KB)
Genes (44): ACTB, ALK, ATF1, BCOR, BCORL1, BRAF, CAMTA1, CIC, COL1A1, CTNNB1, DDIT3, ERG, EWSR1, FOS, FOSB, FOXO1, FOXO4, FUS, GLI1, HEY1, HMGA2, IRF2BP2, JAZF1, KMT2A, MYOD1, NCOA2, NR4A3, NTRK1, NTRK2, NTRK3, NUP107, NUTM1, NUTM2A, PAX3, PAX7, PDGFB, PHF1, PLAG1, SS18, SS18L1, TFE3, USP6, WWTR1, YWHAE

Column: 428_2023_3538_MOESM2_ESM.xlsx-S2_FFPE-TLC_panels-Agilent_capture_panel
Caption: San Diego, USA was used to assess NTRK1, NTRK2, and NTRK3 rearrangements (Supplementary Table **S1**)  Supplementary file 2 (XLSX 263 KB)
Genes (17): ALK, BRAF, CD274, EGFR, ERBB2, FGFR3, KRAS, MET, NRAS, NRG1, NTRK1, NTRK2, NTRK3, PIK3CA, RET, ROS1, TP53
